Source: Rummagene, which extracts columns of genes from supplementary tables. Genes are given as human symbols even where the study used another organism, and not in the table's order.

Genes (1265): LPIN3, TMEM200B, CLCNKB, TCF23, PLXND1, TCF7, ENAH, CAPS2, ZC4H2, OLIG3, DENND6B, RPS6KA2, FOXN1, DUOX2, ZSCAN22, RSKR, MBOAT1, KRTAP2-1, ARSF, PTPN5, SIX2, IFNA4, UGT2A3, AQP10, TMEM106A, NRIP1, LY6G6C, DPEP3, CPLX2, CSH2, MINDY4, CCDC159, PDE9A, PRSS21, NLN, BTNL8, ZNF282, UGT2A1, ARMC9, MYADM, ZNF420, ZBTB22, OR4A15, SLC25A37, APLP1, KIR2DL4, KRT86, ACVR1B, FAM90A1, WDR5B, CECR2, LMNB1, CA1, MUC8, IQCC, PBOV1, ACP4, GABRP, LPAR2, PFDN6, CHEK2, ASB4, TNNC2, GPR68, CAPN15, YBX2, TMCC2, IRX4, PROM2, TAS2R31, LCN8, PTGES2, DNASE2, CCR10, RBBP8NL, RTN2, CLPS, LIF, C17orf100, MRTFB, PGAM5, ANKRD36B, RETN, PRR21, KLK9, CIMAP3, C20orf204, ABCG1, TEF, MUC3A, TGM7, CARHSP1, FOXN2, HYKK, ZAN, ZNF408, ZNF224, MYO10, C5orf58, NUAK2, LGI3, MYCN, SCGB1A1, CUZD1, PRRT2, ZBTB25, ZNF347, GPHB5, NOC2L, CXCR1, FBN3, TOMM20L, ABCB8, SYT3, SPATA6L, INSR, TNNI1, CACNG8, CEP152, TRIB2, RTBDN, C20orf96, DEPDC1B, CCDC71, ZNF559, SOWAHA, KLK14, MPV17L, PRPH, SUSD4, DRD3, TIE1, GABRB2, NUMBL, ARHGEF5, SLC38A2, ACTBL2, FOLR1, KIF25, WIPF3, JAK3, SLC6A6, SCAI, MORC1, CACNG4, FBXW10, OR5F1, CLCNKA, AKAP12, SLC6A5, KRT32, TLCD2, GGT7, RBIS, GMDS, PLEKHM1, GOLIM4, SH3PXD2B, GNAO1, GPR157, THAP10, ZNF880, NID1, CCDC166, ZNF608, AQP5, SLC6A8, ZSCAN1, GCM1, OR5A1, IRF7, GPAA1, SNX16, AQP2, KRTAP5-9, PANK2, MISO1, NDRG4, SPAG8, COL11A2, GSX1, TAGLN2, NFATC4, HNRNPAB, IFNL2, CASQ1, FAIM2, GPR173, CHRNB3, TMEM47, CLDN11, EVL, AKNA, SLC6A19, HOOK3, JRK, NEFM, PCGF2, VCY, ISLR2, TPGS1, ST3GAL4, HRCT1, B3GNT6, OR5H1, TSPAN32, PROP1, SLAMF9, DDN, PTGDR, SEC31B, SEZ6, PRAC1, SLC25A43, CORO2B, INS, HNRNPA0, IL17D, KLK4, H2AB2, POLA2, TUBA4A, APBA1, PTGFRN, P2RX7, KCNK4, DDX31, SLC39A7, SLC24A4, RPGR, KRTAP8-1, CSAG1, TLCD3B, C1QTNF12, DIPK1B, LMO1, PARD6A, ANKRD33, TMEM179, SCLT1, NFE2L3, EMD, ZNF488, NSDHL, PCDHGA12, GDF7, PLA2G4D, OR6M1, TUBA3C, STAC2, CLBA1, SUN5, SLC29A3, NPBWR2, PRCD, ZNF791, SLC30A3, TEDC1, KLHDC7A, SPRR1A, TEKT5, CPXM1, TRMT2B, GPATCH2L, SEMA4A, TSHB, ZBTB6, GDPD3, ALPI, XRN2, MNS1, METRN, RGL3, TNFSF4, NAV3, IFNAR2, KIF12, PLCH2, CHODL, PACRG, ACBD7, FRMD1, REEP1, BCO1, CHMP4C, TEX101, A2ML1, ADCK1, GATAD2B, CREG2, PGA3, APOL3, CHRNE, GRM2, ZNF785, OPRD1, NKTR, GFRA3, P2RY1, IL36R, PCDHA1, KLF5, SLC4A4, ZNF296, ANO2, ASB10, B3GNT5, ALOX12B, AGRP, TBKBP1, CLASRP, CCDC85B, PCDHGB4, CNTNAP3B, CRHR2, DCST2, IL9R, ZNFX1, PYY, TTLL11, ADAM9, ANXA6, PRM1, ANK2, ASF1B, AMN, PHC3, CT55, ZDHHC11, GABRR3, TMED9, MIER3, ODAD4, GAL3ST3, DGCR6, SPTBN5, MEF2D, SLC39A2, NTN3, CIDEC, GPX5, MAS1L, LENG8, AMN1, PARG, SOS1, TMEM61, P2RY2, PTPRN, GTF2H4, PLA2G4C, PLCXD2, ZMAT1, OR4X2, CCDC180, LMAN1L, PLLP, CDK5R2, LRRC8E, LDOC1, FUS, DLG2, USP27X, SESTD1, KCNK9, CACNG3, RIOK1, USHBP1, ESPL1, TREX1, ADAMTSL5, SH2D2A, KLC2, PRB4, TGM1, PDPR, CHGA, GABBR1, ZFP69B, MLN, TRIM50, TSPAN33, TAP2, KRTAP13-4, DRC12, FOXE3, TG, PAX7, PCMTD2, SNX20, ZNF70, CYP11B1, CACNA1G, NOM1, H1-7, LRFN1, TMEM52, ADAM33, DYNLT2B, AQP8, NPHP1, ERF, CTBP2, DNMT3B, ANP32D, PARVB, OR10P1, FUT3, EFCAB12, CALY, GNL3L, TMEM40, TMEM114, CEP19, H1-0, MAPRE3, QRSL1, MED18, CCDC177, LAMA4, ZNF701, UBE2E1, ARX, AANAT, HDX, AVPR1A, CTU1, STRA6, PI3, PMFBP1, ELFN2, TBC1D25, CCDC102A, PPP5C, GFI1B, KRT15, OR4D2, GCNT2, GPAT4, HTR3A, ENHO, ZEB1, ARL5B, IRF6, TREX2, ACR, CELF6, FOXD1, SLC5A5, CRAMP1, TMEM250, RRAGB, SLC30A2, FBXO44, DLST, STAMBPL1, MUC13, LPCAT2, CSAG2, TMEM201, PTK7, OR10C1, MAD1L1, SSC5D, MYH14, FAM178B, GABPB2, ROPN1B, NUTM2A, SPRR2E, SECTM1, NCK2, PCDHA8, LILRB4, CELA2A, LY6D, NPHS2, DRD2, GHRHR, S1PR3, SIK1, DNAI4, SLC36A3, MSX1, SYDE2, OR1S2, KRTAP6-3, GIGYF2, ARHGEF19, PPP1R14D, PHLDA1, JCAD, TFF1, TBX6, UPK3A, RPL3L, OXTR, GHSR, DYRK1A, ABCA1, THSD7A, IFT80, LAMB3, FUT7, GPC2, OR1D2, MYEOV, CHRM1, SMR3A, PJVK, H3C12, PDE7A, DOCK7, DRC5, POU5F1B, DDX17, DRC8, CINP, LGMN, NFKBIL1, QTRT1, KIAA1671, GALC, MCTS1, CPNE6, TMEM252, AGO3, MYOD1, MAPK8IP2, HS3ST2, CDK17, MYOG, OBSCN, TMEM87B, CRYBB3, MAG, CCNG2, KCNV2, CHD3, LRRN2, PLA2G4F, HIRA, TMEM171, INA, THEM4, CDC50B, CRHR1, SLURP1, SLC27A4, MACROD2, NEURL1, DEPP1, ERAP1, ZNF549, TMEM89, SMN2, TAS2R60, FRS2, KCNG1, KIF3C, ELP5, RAB36, YARS1, POLR2J2, ADAD2, KCNJ10, LYZL1, MC1R, ZNF578, PLEKHA8, ERRFI1, CPA5, EEF1A2, KCNK7, SYNGR3, TEAD2, ZBTB49, ZNF665, STRC, MYLIP, TRPM4, SLC17A7, TFAP2E, IL6, SPACA1, FRAT1, PITPNM1, SHISA7, ANKRD36, DBP, IGDCC3, HR, GNG8, SATB2, SMPDL3B, CCIN, RIN2, BAIAP2L2, FAM161B, RASGEF1C, PRKCE, CHST8, OPN1LW, CILP2, UBQLNL, MCCD1, PNPLA5, GAL3ST4, BEST2, FRK, SPATA32, KCNQ5, TACR2, HSPB6, PEAR1, SLC45A4, SPDYE8, XCR1, VPREB3, TBXT, TNFRSF13C, CBLN3, KCNJ5, DNAJC7, OPN1SW, HIRIP3, GPR78, MAPK8IP1, OR3A3, DLG4, KRTAP4-11, DCPS, NKG7, GJB3, UNKL, PANX3, PDXK, SBK1, ZNF577, ZNF728, ZNF354A, TMIGD2, AKR1C3, PROKR1, ITGB1BP2, FAM209A, SPNS3, CYP27B1, OTULIN, S100A5, EPHX3, SFN, GNG13, CYB561, KRT3, FCMR, ARPC4-TTLL3, KLK3, COL9A2, MUC2, OR6K2, TMEM198, KISS1, ZNF765, MIOX, C21orf58, ABCA4, SCN4A, RCN3, CACNA1F, ZNF713, KIF19, PTPN14, CSPP1, ZNF623, MAST1, FXYD7, FAM193B, CNFN, ADCYAP1R1, NUBPL, OTUD6A, LIMK1, C1orf21, KCNC3, FFAR4, CABP5, ASB16, EME2, TFAP2C, H4C13, LGALS7B, PICK1, CHST5, S100A7, LY6G5C, DIP2B, ADAMTS9, NECAB3, CAMKK2, LCE4A, LRRC73, HPDL, COX6B2, WAS, TNFSF9, NKX2-5, SPMIP4, PRSS57, CIMAP1D, TRIM6, PIK3R2, MEFV, PIK3AP1, GPAT2, ELF3, CD151, TBX10, RASAL1, GPR176, LHB, BTNL2, CCNP, SYT12, TCF7L1, GPHA2, C1orf74, CATSPER2, MAB21L2, LMX1A, ATXN1L, MYC, LRRC8B, HPS5, SAMHD1, PRKAR2A, TKTL1, TIGD7, SLC22A12, ZFP14, ZNF551, TMEM81, TM6SF1, NIBAN3, AZU1, NLRC3, NTRK3, GRAMD4, FSCN3, PITX1, LCE2D, ZFYVE9, STMP1, GPR142, LENG9, CLHC1, KIF1A, AIFM3, AMBN, PCNX3, P4HA2, C11orf42, TMEM239, OCM2, KRTAP11-1, TBATA, ACTRT3, GRIN2C, TAAR2, SYNGR1, FAM43A, KRT9, KLHL34, CUL7, DMTN, SCNN1A, C16orf78, KRT85, SLC2A5, KRTAP4-12, FTHL17, TEP1, LTA, IGF2, CSTA, ZNF606, CHAT, BAX, CYP7B1, KLHDC4, SLC29A4, SIGLEC6, HELB, SIRAL2, CATSPERZ, TUBB4A, APOBEC3A, NFIB, FFAR3, GABRA3, UPK3B, CLCN1, PGBDF, CSDC2, HIPK1, C12orf56, PRPS1L1, PGBD5, RUNDC3A, GABRE, RNF186, TSNAXIP1, FOXI3, NPC1L1, C1orf216, LDHC, PRSS36, SYN1, DRC3, MAP3K12, TDRP, IL27, TBC1D3B, TMEM174, TOM1, EID2B, GPR45, ZNF285, ONECUT1, ADAMTS10, B3GNT9, G6PC3, UACA, DNAAF3, OPN1MW, RALGPS1, ABCC5, C19orf18, WNT10B, WFDC5, RHEBL1, RPGRIP1, TOMM40L, LRRC37A3, BRSK2, RHOD, H1-1, LMOD1, NPTXR, KCNK1, MATN2, DCDC2, ZNF214, SAMD10, ZNF157, CRYZL1, LHFPL4, CR2, RAB11FIP4, EVPL, RSPH14, ZNF652, SF1, CACNA1B, PRR29, GIP, FAM181A, CIMIP2B, DOK5, POFUT1, PKN1, ATP8B3, MIGA1, NXNL1, FADS1, PCDHA5, NBPF14, GNAS, CRABP1, TYMP, KLHL33, CELA2B, MMP28, KIAA1549, CFAP69, SLC22A17, LRRC1, ABLIM3, OSBPL3, SUCLG2, ZNF177, PSORS1C2, PALM2AKAP2, RASL11A, NRSN2, IL20RB, MAB21L3, GPR37L1, MICAL2, CTNNB1, SUV39H1, PLXNA3, ABTB3, ASCC3, RYBP, SLC16A4, NFXL1, KRT14, TUBB2B, IAPP, FZD1, OR10A5, HCAR2, USP43, TMSB4Y, EID3, OR5V1, CST2, TNR, ZNF528, GRHL3, KCNMB3, ATP8B1, BDP1, HTR1B, CNTLN, ASIC2, EMX1, EVI5, BMAL2, P2RX3, RAPSN, PIK3R3, LDLRAD4, MUC4, FFAR2, ESR1, ZNF248, OLFML2B, DIRAS1, VGF, SLC29A2, LNX1, ZNF766, ALOXE3, GSTM2, HMHB1, MUSTN1, PDAP1, KAZALD1, BTN3A2, ST8SIA2, SRF, TRMT2A, ACTC1, LARGE2, FIBIN, CRYGA, ADRB3, ZNF75A, ALDH3B2, PPP1R3D, SPATA18, GSDMD, PPY, BMAL1, RPA4, LINGO4, MT-ND6, SARAF, RFESD, NAA40, LHFPL5, CNTNAP3, TIAM1, NATD1, OLFML1, RXFP3, ANKRD29, TAF1B, USH1C, SPACA3, GML, APLN, LRRCC1, INTU, SLC12A8, ABCC8, CNIH3, ZNF594, FAM135A, FRMD4A, HCRT, USP17L2, DNA2, UCN3, HRH2, OTOS, IKBKE, TMEM95, ARHGEF35, KRTAP5-8, ACACA, PLAAT5, SOCS3, OTUD6B, TSC22D3, THY1, MYL7, NAIP, ATOH7, SKI, JPH2, TSACC, LRRC23, P2RX2, GJB4, TIMELESS, RANGAP1, PLOD2, ABHD16B, RIMS4, ADPRHL1, TNNC1, RIN3, MUC5AC, GPR12, SEMA6B, ZSCAN31, PACC1, MIA, TMPRSS3, NALF2, LRRIQ3, LCE2C, CEND1, TCN2, PRPF19, SLC18A1, ABCA10, ZNF329, ZNF267, CHIA, BHLHE40, ERAP2, OXT, KIR3DL1, RLN3, COQ8B, IRF2BPL, SLC38A11, MRGPRE, FSD1, MAGEB2, MUC6, SNURF, FNDC11, ELN, ALOX15B, C5AR2, PCP4, ADGRG6, HADHA, OR11A1, SYCE3, MATN4, ARSK, DTX2, UPF3B, FKBPL, TP53, GALR2, GPR32, CACNA1H, MEX3D, SSUH2, ERGIC1, KIR3DL3, KRT4, INPP5E, ZNF426, CEP290, MAPDA, TRPM5, CNIH2, FAM124B, GINS4, PTCH2, SVIP, RTL5, KBTBD6, PDLIM2, ZSCAN12, INHBC, TMEM35A, ZNF514, SOX12, SIM1, ART1, SNRK, TEAD4, DNM1, SLC52A1, KRTAP10-10, SHANK1, GZMM, SACK1H, PCED1A, ZNF266, NUTM2D, ACER1, MBTD1, PAK6, IRX5, GPR31, TMPRSS5, LGALS7, SLC6A18, MRI1, NPPB, IQGAP3, ZNF773, RRP12, LMO4, ADGRG3, ZNF124, GRAMD1A, UNC5CL, JADE3, CNOT6L, GJD3, SLC4A2, GPR62, FCHSD1, GPR119, P2RY4, HCRTR1, ACKR5, FOXRED1, OPRL1, ARHGEF37, MAPK4, SPRR3, FAM90A7, WNT5A, CASP8, XPNPEP2, MRGPRF, BRME1, ALPP, CDC42BPG, LCN15, DLK1, ZIM2, FKBP5, CFAP97, FZD3, IL38, IL37, MTR, SH2D5, DCAF15, STAG3, SIPA1L3, TMEM151A, PLAG1, FBXO16, KDM4C, PTPRD, DAB1, OR4C15, TBL3, IL12RB1, UBQLN4, ZNF540, ANKS6, MORN4, FOXS1, ACTL6B, PRSS8, ACTL7A, FLT1, KRT31, ADAM15, PERM1, PITX3, INKA1, GMPPA, CABYR, TRIM7, ODAD3, GRIK5, SLC17A5, PRRT1, IL1R2, IP6K3, IL7, ZNF165, KCNK13, ARHGEF16, HRH1, FRMPD3, ALX3, NAALADL1, KPNA5, CRLF2, SLC25A41, IRS2, SLC16A11, PDLIM4, SPDEF, USB1, DCAF16, SLC32A1, OPTC, WFDC3, ACTN2, GLI4, OR7C2, RAB3IP, RNF34, SPMAP2, PGGHG, SSX5, ZFP2, SLC26A3, LGALS8, LPIN1, PLA2G2D, SPATA24, CACHD1, ESRP1, MCM9, TMEM145, OPN4, AIRE, BPIFB2, EVA1C, CRCT1, TOX3, TAAR5, OR52K2, TAS2R14, TRIM45, SSTR3, SERF1A, KRTAP19-1, SEMA4F, GIPR, TOB1, XRRA1, MCAT, SLC2A6, FBXL17, FAM3D, KLHL13, GBP6, NUCB2, ADRA1D, AP1S1, TDRD10, TTC9B, CLEC18B, TREML2, CD300LB
Column: JCTH-9-022-s002.xlsx-CEMITool-M1
Caption: as GS, MM and K.in23 of each module in different growth states were computed (**Supplementary Table 2**)  Summary of WGCNA and CEMITool analysis  Click here for additional data file

Genes (1194): SUN2, DYNLT5, CYP2A6, C5orf46, IFNLR1, CALML4, RIPPLY1, C4BPA, CTSD, ABCA8, LRRC3, HAAO, CYP4X1, DOK7, LCN12, CREB5, KLKB1, RIMBP3, INSIG1, CALCRL, TMEM176B, GOT1, UGT2B28, CYP21A2, ARHGEF26, ZGPAT, DYNC1I1, ANGPTL4, EIF5A2, PFKL, IRS1, ABLIM2, ASGR2, PPARGC1A, MTTP, ITIH2, PCDHB7, ABAT, NDRG2, MASP2, SLC37A3, TWSG1, ADCY10, NLRP11, TMEM64, CAPN3, FAM50B, ATF5, HSPA12B, CNGA1, PRKAG2, ALDH8A1, OVGP1, DMRTA1, CRY2, GLYCTK, BDH1, PLEKHG2, CRYL1, PLIN5, GPLD1, ITLN2, SLC35G1, MLXIPL, AGL, IGFBP2, IQGAP2, CHST1, GLS2, CYP4F2, EPHB6, GNMT, CYP2C18, SPP2, SIPA1L2, PNMA1, LRMDA, PLAAT2, AR, HNF4A, TFR2, SKIDA1, ANKS4B, FAM180A, TMEM86B, CLCN5, BCL2L10, SLC43A3, ABCB4, FITM1, MLLT11, ABCG8, OSMR, SLC6A13, TIPE1, NECAB2, CAT, EPHX2, KMO, CHAD, TES, ANGPTL3, COX4I2, SMCO2, TJP3, PFKFB1, CERS4, PALM3, SCUBE2, CACNA1A, ZNF385B, HOOK1, EPB41L4B, CCDC38, GATM, PCDHB11, CCL16, PCDHB16, LYPD1, SLC12A7, ABCC11, RTP3, SLC39A14, PSAT1, ACACB, FANCC, SLC46A3, RCAN3, SUCNR1, ALDH2, ITGA7, AKR1D1, TM4SF1, IZUMO4, TSPAN5, FAM162B, PRR22, FAAH2, NR1I2, RDH5, SFXN2, UGT2B17, PTK6, FAM151A, ACP2, FBXL7, HGD, KHK, FMO4, EXPH5, EPHX1, TMPRSS6, XDH, IVD, CTSF, ABHD15, GADD45A, HPD, F10, AHSG, GOLGA6C, SLC44A1, ETV5, SLC22A25, ADORA2B, PAH, APOA5, LCAT, SERPINH1, PFN3, CES5A, MOGAT1, GCHFR, SYT17, TCEA2, TPPP2, CFHR3, TTR, SLCO1B1, CTSO, TMEM220, IL1RN, PLXDC1, MMP14, IDNK, NR0B2, CDA, PTP4A3, AGBL2, SAA4, INHBE, PGCKA1, ECM2, ALDH6A1, APOA2, ACVR1C, CYP27A1, PON1, MGST1, PARP4, F7, ACMSD, DPYS, SLC25A12, CFI, CFAP70, VASP, SHD, CSRP2, KNG1, ABCG5, VTN, SERPINA7, FXYD1, GNE, ACY3, FOXC1, HSD17B6, CES1, SLC2A10, SCN8A, CSPG4, ACAD10, CFHR2, HPX, PCK2, MACIR, SULT1A1, CNDP1, IGFBP1, NUDT6, MGMT, HDHD3, FAM24B, TMSB15A, AADAT, POLE, AMACR, CALML6, MFSD2A, B3GNT3, TSKU, ZNF717, CPT2, AGXT2, TCAP, C5, HLX, GSTA2, NRG4, ZFP1, ETNK2, ACSM1, CACNB1, PAQR9, ASS1, HMGN5, CRYM, SC5D, ABCG2, RIDA, GLTPD2, CHDH, LURAP1L, GSTT1, TUBA1A, APOA1, PTPRH, ACSM2B, BORCS8-MEF2B, MLIP, GPR161, EBNA1BP2, CCT6B, VSX1, ATP2B2, ENTPD8, CA14, DHODH, RND1, CBS, C9, FGGY, ARL4D, RPL39L, PLXNB1, TMT1B, LECT2, BMP2, ABCC9, LIPC, MARVELD3, FAM20A, NHERF2, MME, GNAZ, KDM8, RNASE4, KCNB1, AURKC, IDH2, RHBG, LBP, PDK4, RDH16, TBX3, GLUD1, ANXA9, XYLB, UPB1, KLF15, HABP2, NANOS1, NAP1L1, CDCP2, GRTP1, ADI1, CCDC150, ACSS3, ZNF563, CD200, EPHB2, NTS, SLC23A2, HLF, ATF7IP2, CES3, CGNL1, SMARCA1, FTCDNL1, ASNS, CYP2D6, SLC5A9, SLC25A27, ACY1, MROH8, SERPING1, FTCD, NUCB1, PNMA5, SPSB3, CSAD, SMCHD1, PLA2G2A, CYTH3, GPAM, GPD2, GYS2, SCARB1, LIME1, ALDOB, FNDC4, PGLYRP2, GREM2, HSD3B1, SULT1A2, C8A, ZNF425, NR2F6, ABCC6, DNAJC25, PRRG4, RGCC, TXNRD2, ADH1B, CYP1A1, APOC4, SEC14L2, COL18A1, PLIN2, JUNB, SLC7A9, ADH1C, ROPN1, HSPA6, ANPEP, CES2, GCKR, SHROOM1, SEC14L3, FJX1, A1BG, ACSM3, ALDH1L1, HPGD, ZC3H7B, ACSM2A, CYP2A13, SLC13A5, APH1B, AMER1, GJB1, TRAFD1, ACADSB, CBLC, RAB17, SYTL4, MINPP1, SH3BGRL2, SLC1A5, CYP4F12, F2RL1, NNMT, PCK1, GPT2, SEMA4G, SCRN1, ACOT2, LPA, PGPEP1L, FCAMR, SHROOM2, PKLR, ALPL, CYP1A2, CIDEB, DCAF11, ITPR2, EXOC3L4, APOM, EBF1, F11, MYOM1, SEC14L4, BAMBI, TF, SLC22A3, PNMA6A, PC, APOC2, LYZ, CAMK2B, SDHC, SORT1, CCDC17, MROH7, ALAS1, SLC34A1, PEX6, CYP2C19, GPT, SLC16A2, FAXDC2, CYP4A11, NIBAN1, SYT7, SLC38A1, FOXA3, IGF1, ALDOC, BTD, GGH, IGSF3, ACOT4, SMOC1, GLYATL1, SLC2A2, RNLS, SLC17A2, COL21A1, CYP39A1, CDC14B, APOB, DEPDC7, MELTF, FBXO31, MIIP, GFRA1, CPEB3, SCP2, NUDT7, SLC25A10, ABCB11, SPATC1L, GPR88, LRP1, C2orf76, SLC25A25, CDNF, RORC, MUC1, PTGR1, SH3PXD2A, TMTC1, UGT3A1, BHMT, FAM9B, AKR7A3, C1orf198, CLTCL1, COQ10A, ACADM, ASGR1, ETFDH, DBNDD2, SREBF1, CYP7A1, DNM3, MCAM, IL17RE, NADK2, CCL28, AK4, FGF13, SLC17A4, CYP4Z1, CYP3A4, LRRC31, LRG1, PALLD, MAOA, VSNL1, ASPDH, TMEM45B, AADAC, LEAP2, TDO2, BTBD16, HMGCS2, ITIH4, PRG4, SHBG, TPRG1, MYORG, HOMER2, VWCE, ECHDC2, FETUB, AZGP1, UGT2B7, CYP2B6, CRYAA, ZNF684, SLC13A3, GLYAT, LIMS3, AKR7L, RASL12, TP53TG3, RUNDC3B, OAF, EPHA4, CES4A, PGM1, LGSN, PRTFDC1, AKAP9, PIPOX, COMP, MASP1, ADGRG7, SGK2, BAIAP3, LIMCH1, ATP1B3, SDSL, NOXO1, C8B, PHLDA2, HIGD1B, GUCD1, DNAH1, UNC93A, GLOD5, HORMAD2, TPCN2, ACADL, HJV, HSD17B3, TMEM192, UBXN10, MMUT, KATNAL2, PAM, KLK8, ARMH1, PECR, PON3, C1orf226, SERPINA11, ATP6V0E2, IL22RA1, FBXO27, CTH, ACSL1, NEDD9, MPP3, OR1E1, AVPI1, PRG2, SPTBN2, DGAT2, CYP4F8, FNDC5, ETFRF1, MBL2, TMT1A, DSC2, CCL25, DTX1, CPN1, CLCF1, PKIA, RASAL2, S100A3, ABCC2, GOLT1A, UCN, FST, TCP10L, FCGBP, BSN, SLC51A, TRIM74, PLGLB1, POTEF, CPN2, CKAP4, PNPLA3, GSTZ1, PCSK4, NEU4, LRRC49, RPS2, MRO, PCDHB9, SORL1, CYP3A7, ALDH4A1, SLC1A2, AGXT, CLIC5, FOS, SULT1E1, TKFC, KDELR3, PABPC3, SERPINF1, SLC7A2, TRIM15, CROT, HES5, TNFSF10, GSTA5, PNMA3, POR, AGFG2, FGB, TREH, SCG5, C1orf210, AMY1C, FADS6, FRRS1, CCDC28B, SLC16A10, CLDN4, AS3MT, PCP4L1, COL15A1, PABPC4L, HYAL1, ZG16, C11orf65, PHYHD1, SGCE, TMEM176A, DPP4, ZNG1F, MAT1A, ACAN, SLC38A3, GALP, VLDLR, GRAMD1C, CCL15, DDR1, S100A10, GP1BB, FGG, PROC, GCAT, HSD11B1, CTAGE1, SLC25A15, EPB41L2, SLC23A1, S100A2, CP, LAMC1, ATP10D, ACTR3C, APOH, GPD1L, CFB, GLT1D1, CD14, ALAD, AFM, CPEB2, IGF2BP2, SLC22A10, VXN, TPRKB, ACOT12, SERPIND1, DNMT3L, TTPA, TSPAN13, GSTA3, NCS1, AOX1, PFKFB3, C1orf53, CYP2A7, EPHA1, FMO5, CXCL2, FUOM, C2, MAB21L4, ENPP3, CYP2C8, KLHDC9, FGFRL1, TFF2, IYD, ARHGAP35, NTN1, ZMYND12, TSPAN15, TRPM8, SERPINC1, LRRC39, KLB, GIPC2, ABCA6, REEP2, REEP6, RAB33B, POTEM, HEPACAM, MARCKS, SDHA, KLF4, CYP3A43, ADH1A, PLIN1, KIFC3, FZD6, GBP7, PCSK6, KCNN3, MYO7B, PRR15, SORD, NOS1AP, ASL, CLDN14, COBLL1, IER5L, G6PC1, ASPG, SLC25A18, RAB3B, BBOX1, PODXL, G0S2, TMEM184A, ZNF541, CA5A, ACKR3, HPN, CHRD, FOXD2, ASB9, SERPINA4, C4BPB, SULT1A4, F13B, OGDHL, PLA1A, CFAP410, ZBTB16, AGPAT2, GRIA3, ACAA1, AMDHD1, DMGDH, CXCL5, C6, HSD17B13, SLC67A1, ADSS1, LDHD, CLEC2D, GALNT18, HAL, CCDC196, SLC10A1, NGF, ALDH1B1, TRAF5, WLS, SLC35C1, CYP4F22, UGP2, CREB3L3, RGN, SERPINA10, PDE11A, EGFR, CLU, SERPINA3, C2orf72, THRSP, TM4SF5, GJB2, GPR37, CPS1, VDR, XK, PIK3C2G, GSTA1, FANCD2, CEACAM1, UGT2B10, MYRIP, LEF1, PROZ, ITIH3, PLVAP, UGT1A6, IER3, C11orf52, ITIH1, RETSAT, PLG, EGFLAM, CA9, SSTR2, ANXA10, UROC1, EVA1A, RNF43, FAM110C, C15orf62, ISM1, ACAD11, ACSM5, DHTKD1, FXR2, SLC27A2, ST3GAL6, HIBADH, SLC41A2, CUX2, CYP2J2, EVPLL, SALL1, THNSL2, PRXL2C, OPLAH, ANGPTL8, ADHFE1, CMBL, NR1I3, EHHADH, CYP8B1, MMP11, NAGS, ADAMTSL4, GARIN5A, CLDN15, SORBS2, CYP4F3, STARD5, IRF9, LSR, TP53INP1, IGSF9, IGSF23, SLC28A1, PLIN4, DCDC1, ITGAV, UPP2, RBP4, ACSL5, SLC19A3, HSDL2, RCL1, SLCO1B3, ADH6, PHF7, APOC3, SORCS2, NUDT12, OLFML2A, PRELID3A, ORM2, THRB, MSMO1, GCH1, SLC5A11, XAGE3, SLC17A1, CD109, CLYBL, APCS, DIO1, PER3, AQP11, TYRO3, SLC39A5, F9, ASAP2, RBP7, FURIN, SLC2A12, L2HGDH, GPD1, TLCD4, DAO, CD36, LIPG, CFH, GBA3, ANG, PEMT, ACOX2, RTN4, PBLD, SERPINF2, SACS, ARSL, LRP12, SLC22A9, SHMT1, CAMSAP3, ANXA2, GSTT2, FBXO32, FAM174B, RBP5, CDHR5, B3GALNT1, C1orf115, HEPN1, SLC51B, HBEGF, STEAP3, CABP7, BIK, SLC17A3, SAA2, MAP3K7CL, PRODH, F2, FBP1, ARHGEF2, WFIKKN1, FAM222A, FAAH, MPPED1, GPER1, GCDH, ADGRA3, SMPD1, CHI3L1, MYO7A, SLC2A9, STS, RAB26, CYP2E1, PAG1, PDE4DIP, ADAMTS4, NPAS1, SCD, FGA, PCYT2, IL17RC, CGN, MFGE8, SLC38A4, HGFAC, NAT8, PXMP2, SRD5A1, PGRMC1, SYNM, CDK6, SLC17A9, PSORS1C1, CDO1, ABCB1, IL17RB, SELENBP1, WNT5B, ACADS, APOC1, GATA4, ADH4, FOXN4, ACAT1, GJC3, HS3ST3B1, PRLR, RGS16, LPCAT3, DNAJC12, ZNF467, CRAT, SLC6A12, A1CF, ENPP7, CDH13, AASS, PCDHB14, AKR1C4, TBX15, ARG1, BHMT2, CTRC, GDA, ETNPPL, INHBA, CDS1, SNED1, LEPR, FGL1, SLC30A10, ARMC6, AQP9, SLC25A42, UGT2B4, PANK1, MCC, C4B, IGFALS, PCCB, DCXR, FYB2, MTSS2, RHCG, BAAT, SERPINA6, SLC25A45, FABP1, GRHPR, UBE2Q2, GABRD, TNFRSF21, HPR, ACTG2, ENTPD5, UGT2B15, MMACHC, HAO1, DDIT4L, SEMA5B, CYP2C9, CD24, CLDN2, PKIB, TMPRSS9, GSDMB, HK2, MOGAT2, ROBO1, TM7SF2, SNX33, SRD5A2, CPB2, ENO3, DBT, RHCE, PHYH, UGT1A8, BTNL9, ENPEP, SCN9A, LRRC2, SLC22A1, CD34, INAVA, TLCD5, H6PD, DHRS1, ATL1, GCGR, UGT2B11, MST1, DDC, APOL6, PPP1R1A, SERPINA5, RHOV, SLC4A7, SAA1, GOT2, SLC27A5, C11orf71, SUGCT, ALDH5A1, LRRC20, ZNF790, HSD17B8, SLC47A1, PITPNM2, SDS, HAO2, MGLL, BCL2L15, PDZK1, PLA2G12B, IL1RAP, FOLH1, C3, MCTP1, SNTB1, ALDH1A1, ARL4A, CRACDL, TAT, SLCO2B1, SAXO4, BCKDHB, WNK3, ELOVL2, GALK1, SULT2A1, HRG, FBXO2, GLUD2, SLC9D1, ZC2HC1A, TNFRSF12A, SLC7A6, SELENOO, PLEKHN1, CAVIN3, F5, GHR, AQP7, FADS2, CFHR4, PPP1R3B, PIK3R1, CFHR5, PRODH2, GLDC, LMNTD2, TRPC3, BCHE, HAPLN4, APOF, SLC22A7, AGMO, GAMT, QDPR, SLC6A1, CAPN12, SLC27A3, FMO3, TM6SF2, AP1M2, TRUB2, GYG2, SCGN, AGMAT, PEX11G, F12, ST3GAL1, MIA2, ACAA2, SLC25A47, NRGN, ORM1, SERPINA2, PRAP1, CFHR1, OSGIN1, KCNJ8, MTHFD1, C8G, IQCN, TRIM10, OTC, SERINC2, CYP4F11, MAMDC4, SHF
Column: JCTH-9-022-s002.xlsx-CEMITool-M2
Caption: as GS, MM and K.in23 of each module in different growth states were computed (**Supplementary Table 2**)  Summary of WGCNA and CEMITool analysis  Click here for additional data file

Genes (863): CEACAM4, CX3CR1, KLRC2, PRKCQ, PPM1H, HSH2D, VNN2, H4C5, TGFBR3, RNPEP, ADORA3, JAKMIP1, SLAMF1, GSDME, ME1, KLRK1, GPHN, ZAP70, NANOS3, IL21R, SLFN5, TBX21, IL2RB, TGFB1, CCDC144A, TC2N, GPR180, SIDT1, EGR1, HBD, SYTL3, TJP2, XCL2, ZDHHC13, TXNIP, ADAM28, GRM8, GLUL, CD86, DHRS9, SIGLEC5, FXYD5, VEGFB, KLRB1, FLYWCH2, LAPTM5, ZBP1, ADAR, LURAP1, TMEM51, DNAJC15, MICA, SLC16A14, SERPINB9, CCDC112, MYO5A, P2RY14, NUDT8, GPR34, GZMB, C17orf67, NOTUM, PRSS2, RIPK3, TMEM121B, A2M, CFD, ARL11, GAREM2, PTPRE, CD160, CRYBG2, NCR1, TMC6, TASL, PTGER2, HK3, ZEB2, CXorf65, HLA-DRA, ARHGAP15, PERP, EDN1, SPIC, CCR1, PBX1, CEP15, HMOX1, CCR2, SELENOM, OTUD7B, THEMIS2, GIMAP7, PTPN7, LAMP3, GREB1, CD70, ARHGAP9, FGD3, HCST, PLEKHA4, FAT1, SIGLEC15, LTF, RIPPLY3, SPATA31H1, TNFAIP2, TNFSF11, GNLY, EYA2, FCHO1, PGAP4, OLFM2, ACP6, CCNJ, PSTPIP1, UHMK1, ZNF239, ANXA1, ITGB2, TLR8, SDC3, MTHFD2, LILRA5, TLE2, MVD, DOCK11, IDI1, RNASE1, CD163, CTSB, DDI2, TMEM150C, SYCE2, ITGA4, PLEKHA2, CTSW, TMSB4X, IFI16, GP1BA, ERP27, NELL2, FCGR3B, C1QTNF3, LILRA2, ARL4C, PLP2, CCL3L3, GPR18, ZNF93, KCTD21, PACSIN3, ZNF683, RHOBTB3, LOXL3, ZNF28, CDH22, TRIM22, SLAMF7, BBS12, TMEM97, SEMA6A, LGALS4, RALGAPA1, ELOVL6, RCSD1, RGL4, PIP4P2, TIPE2, CARD6, PRSS3, LY75, CLIP4, CCL13, APOBEC3G, PEX5, FUT8, BAIAP2L1, UBE2E2, VNN1, FAM78A, SLFN12, SLC2A4, FGL2, RARRES1, DOCK2, CYP2S1, KLRG1, NPR3, CD163L1, GALNT7, GBP3, CARD11, PTPRCAP, RFTN1, PF4, OAT, TGM2, SLC44A3, KCNAB2, PROX1, KLF6, CST7, CXCL10, DOK1, HOMER1, CD247, ZNF671, CACNA2D4, REG3A, MLPH, GMFG, IRAK3, HLA-DPB1, CD9, MSR1, CD74, HKDC1, CCL18, CYTIP, BATF, IFITM1, TMEM74B, TNNI2, ANO9, SIGLEC7, CD3D, CTSS, HOPX, TRPS1, BEX4, CRIP1, MAP2K6, LY96, IL18RAP, WIPF1, ARPC1B, AIM2, ATP8B4, ABRACL, CARD9, AGAP2, BCL11A, FERMT3, HLA-DQA2, DUSP2, SH3RF2, DISP2, DDIT4, SIGLEC1, S100A9, TRNP1, LRRC75A, WNK4, SLC25A24, DOK2, CCRL2, RAB3A, LGALS3BP, PARP8, ALOX5, CPVL, SYNE4, SMOX, SLC9A9, CD2, SMO, RAB3IL1, SAMD13, HCAR3, SEMA3B, FMN1, ADGRE2, CACNA2D3, CD79B, PYCARD, MFSD6L, RGS10, HS3ST1, COXFA4L3, MLC1, ARHGEF28, ZG16B, TMEM45A, GAS6, GBP2, ABCC1, NAMPT, CD300LF, HLA-DQB2, STK39, TCL1A, MSTO1, RUBCNL, RAC2, CD274, AXIN2, IL15, GPR84, SYK, IL32, SSTR1, SLC11A1, GIMAP4, BATF3, TRPM2, BEX5, LTB, GNB4, LCP2, HBG1, LHFPL2, PDCD1, SAMD3, LSP1, TMEM71, TLR2, PIK3CD, TUSC1, SCPEP1, MAPK13, JAML, ARRB1, NME8, EMP3, SNCA, TRERF1, GALNT6, CRTAM, HLA-DMA, CAPG, ZNF469, GBP5, ADAMDEC1, FYB1, CASP1, PLEKHO1, MROH2A, TMEM139, HCK, HCLS1, RGS1, MMP9, CD6, LSS, FPR3, PTGER4, OSM, SCARA3, GPR65, ASCL2, NICOL1, FASLG, CTSC, P2RY6, LIAT1, FASN, ZIK1, DHRS7, HLA-DRB3, C1QB, SLC7A8, FLI1, GGTA1, CLEC4E, STK32C, PPP2R2B, CYP51A1, DIPK1A, PIGR, IL2RG, RHOH, MSANTD4, ARHGAP30, ZNF331, POMC, QPCT, PTGS1, TRPV2, CD96, LAMP5, CLDND2, RDH12, HBB, RELN, ISG20, IKZF1, CCL8, ERICH5, TSKS, VAV1, GORAB, SEMA4D, ADGRD1, NCKAP1L, GCNT1, SPP1, MTCL1, PLAUR, FLT3, AIF1, CHIT1, INTS6L, TMEM154, GZMK, LGALS3, GZMH, ENTPD1, HBM, ABR, ANO5, LAX1, YPEL1, PRMT6, SRGN, LAIR1, LPAR5, PKD2, TNIK, MCUB, GPR183, GPNMB, LYPD5, MAL2, SLC2A14, DSEL, IRX3, CEACAM21, RASGEF1A, TNFRSF1B, LST1, GNA15, PTX3, CD8B, APH1A, RASAL3, CD5, ANXA4, EOMES, SOD2, MDGA1, CFAP65, SEPTIN1, CD37, GBP1, BTK, CD38, MYH3, STK17B, GPR171, ACSS1, XCL1, NEURL3, CALHM6, ITM2A, CD33, ARHGAP4, MS4A6A, CXCL1, FXYD2, TNFAIP3, PTPRC, MYL5, GTF2IRD1, SLCO4A1, S100A8, FABP5, CENPV, BIN2, CXCL8, DLL1, NEDD4L, SBF2, MS4A14, PRKCB, NEFH, HPSE, OXCT1, BIRC3, FGFR3, NLRC4, MX2, SPATA6, HLA-DMB, SIGLEC10, HLA-DRB5, SLC7A7, ZNF503, PKD2L1, REC8, C12orf60, LOC728392, SH2D1A, NPHP4, ENO2, SSC4D, KLF7, SMIM3, ENPP2, TAGAP, IL1B, GADD45B, ZC3H3, PLEK, IRF8, LIMD1, DOCK8, TFEC, BLK, THBS4, LGALS2, EVI2A, TNFRSF18, CYBB, ANKRD22, HSPB9, CCL20, RELB, SEL1L3, SAMD9L, LDLR, HACD4, NCF4, CD44, TYROBP, RUNX1, FDCSP, HSD17B12, TXLNB, TNFSF12, CD3G, KLHL6, ZNRF3, LCP1, CISH, NXPE3, SNAI3, CCL3, RAB42, RTN1, TBC1D10C, CYTH4, MS4A4A, CELF2, IKZF2, DAB2, S100A12, PFKP, PLBD1, HLA-DRB1, EMB, MILR1, SERPINB8, NFE2, TIAM2, HLA-DQA1, SERHL2, BMP4, IDO1, AMIGO2, HBQ1, LAG3, AOAH, LCK, STAT4, MBNL3, IL27RA, PLTP, SLPI, TMEM8B, TMSB10, MUC20, KLRC4, ADTRP, TMED6, ASB2, KLRF1, MCEMP1, ZNF879, CCL5, PTAFR, RGS2, GPX2, UCP2, CD1C, A4GALT, MMAB, APOBEC3H, BASP1, CHST11, ZNF320, TREM1, RAMP1, CXCL11, DGKG, CYP1B1, NR1D1, EMILIN2, GALNT3, CXADR, CCR6, FGFBP2, IL18R1, APOBEC3C, FN1, CDH23, ARHGAP10, COL7A1, PHLDA3, TARP, PSPH, TNPO3, FCGR2B, NUDT19, TLR7, DHCR7, CD300A, FMNL1, BLVRA, LILRB2, C1orf54, IL16, S1PR4, TNFAIP8, HBA1, BCL2A1, LILRA3, APOBR, VEGFD, SIGLEC8, SIT1, DHCR24, CD28, RAB33A, TMEM92, SLA2, SLAIN1, PDZK1IP1, UBD, GNGT2, PDE6G, TIMP2, GFI1, TNFSF13B, ZNF83, SLC35F3, ABHD1, CCR7, ALAS2, ANOS1, SRCIN1, CHST2, HLA-DOB, ITPR3, BANK1, RAB3C, CD53, STK26, CPLX1, GLIPR1, NCF2, B3GALT4, DUSP5, MATK, COL5A3, SLC22A15, SPHK1, CAV2, KYNU, CD83, PKM, STK4, TRIL, TMTC2, KIF5C, METTL27, CSF3R, ONECUT2, TRIM55, CXCR4, CPE, PCYOX1L, MET, MYO1G, NOD2, AMPD3, BHLHE41, AGPAT4, SAMSN1, DEF6, PLA2G7, ACP5, RIPOR2, METRNL, PCSK9, GAPT, FAM184A, EIF4E3, CCDC88B, ZNF14, TMED3, GBP4, EGLN3, IGSF6, CXCR6, COL9A3, FAR2, C1QC, DUSP1, FBLN7, SLC16A3, FGF2, DBNDD1, P2RY8, NCF1, FAM169A, S100A11, TPM4, HBA2, CHADL, GLIPR2, IL4I1, RNASE6, TP53INP2, LBX2, GSPT2, GOLM1, ANXA5, CORO1A, HAVCR2, FBXL16, MCOLN2, ICA1, LGALS1, SCML4, CD300C, TMEM243, PRF1, CCR5, SOCS2, GAB3, HLA-DRB4, C1orf162, CSF1R, CYRIA, EAF2, PARVG, MICAL1, HENMT1, FZD2, CCND1, ARHGAP22, ADAM8, IFI27L2, NPR2, RAB31, TREM2, EGR2, SLAMF8, GSTP1, CCL4, ICOS, P2RY13, BST1, FDPS, IL18, DEFA3, EVI2B, VCAM1, RASD1, DPYD, SLC8A1, LILRB1, SLC1A3, RGS18, CD72, CD8A, RUNX3, MS4A7, ANXA2R, MBLAC1, DGKA, TLR4, TAFA5, HLA-DQB1, ASPHD2, TSC22D1, MNDA, TBK1, CLEC2B, GZMA, TLR5, FCGR3A, TRAT1, CD1D, GLIPR1L2, CD52, RASL10B, WDR54, MAL, CXCR3, ARHGDIB, FLRT3, TMC8, COTL1, CXCL13, CCDC88C, TIGIT, SCIMP, CD48, KCNN4, LONRF2, ZNF831, CSF2RA, KLRC1, NAP1L2, KLRD1, DNAJC5B, CXCL3, SH3GL3, CD69, RTL8C, RGS9, FGR, DAPP1, HLA-DPA1, BACE2, DOCK10, PLXDC2, EPHB4, BMF, PRAG1, IGFLR1, PLA2G4A, UBASH3A, OGFRL1, TRAF3IP3, CDHR3, CD84, THOP1, P4HA1, WASF3, CXCL9, CRP, SIRPG, CCDC68, C1QA, FPR1, ITK, S100A4, HACD1, CLC, GRK4, MTUS1, TNFRSF11A, PBX4, C12orf75, ALOX5AP, SAPCD1, VSIG4, HSPA1A, FCGR2A, NOS2
Column: JCTH-9-022-s002.xlsx-CEMITool-M3
Caption: as GS, MM and K.in23 of each module in different growth states were computed (**Supplementary Table 2**)  Summary of WGCNA and CEMITool analysis  Click here for additional data file

Paper: PMC7868698 (part 1 of 2)
